Paper: PMC12779683
Source: Rummagene, which extracts columns of genes from supplementary tables. Genes are given as human symbols even where the study used another organism, and not in the table's order.

Column: 404_2025_Article_8289.nxml-Table_2-Marker
Genes (6): CD4, MRC1, CD8A, CD86, CD80, CD68
